Source: Rummagene, which extracts columns of genes from supplementary tables. Genes are given as human symbols even where the study used another organism, and not in the table's order.

Genes (1789): A2M, AAAS, AANAT, AASS, ABCA1, ABCA12, ABCA2, ABCA4, ABCA5, ABCB1, ABCB7, ABCB8, ABCC1, ABCC10, ABCC12, ABCC2, ABCC3, ABCC4, ABCC5, ABCG1, ABCG2, ABHD6, ABI2, ABL2, ABLIM1, ACAA2, ACACA, ACADL, ACADSB, ACADVL, ACHE, ACLY, ACOT7, ACOX1, ACP5, ACP6, ACSF3, ACTA2, ACTC1, ACVR2A, ACVR2B, ADAM10, ADCY1, ADCY2, ADCY3, ADCY5, ADCY6, ADCY8, ADGRB1, ADM, ADO, ADORA1, ADORA2B, ADPGK, ADRA1B, ADRA2A, ADRB1, AFF1, AFMID, AGAP2, AGFG1, AGK, AGL, AGRN, AGT, AGTR2, AGXT, AK3, AK9, AKR1D1, AKT1, ALDH5A1, ALG1, ALG10, ALG11, ALG12, ALG13, ALG14, ALG2, ALG3, ALG5, ALG6, ALK, ALOX5, AMH, AMOT, AMPH, ANAPC11, ANAPC13, ANAPC5, ANGPT1, ANGPT2, ANPEP, AP1G1, AP1S3, AP2M1, AP2S1, AP3D1, AP4E1, AP4M1, APAF1, APC, APC2, APEX2, APLNR, APOA1, APOA4, APOE, APP, AQP1, AQR, ARAP1, ARAP2, ARAP3, AREG, ARF1, ARF6, ARFGAP1, ARHGAP10, ARHGAP35, ARHGAP5, ARHGEF11, ARHGEF26, ARNT, ARPC2, ARPC3, ARPC5, ARSA, ASAH1, ASAH2, ASH1L, ASMT, ASPNAT, ATF1, ATG12, ATG13, ATG3, ATG5, ATG7, ATP1B1, ATP2A1, ATP2A2, ATP4B, ATR, ATRIP, AUH, AURKA, AXIN1, AXIN2, AZI2, B2M, B3GALT2, B3GALT4, B3GALT6, B3GAT1, B3GLCT, B3GNT3, B3GNT5, B4GALNT3, B4GALNT4, B4GALT1, B4GALT2, B4GALT3, B4GALT4, B4GALT5, B4GALT6, BACE2, BAG1, BAMBI, BAX, BCAS2, BCL10, BCL2, BCL3, BCL6, BDKRB2, BDNF, BET1, BHMT, BID, BIRC5, BLNK, BLVRB, BMF, BMP5, BMP6, BMP7, BMP8B, BMPR2, BMS1, BNIP1, BPGM, BRAF, BRAP, BRCA1, BTC, BTD, BTK, BUB1, BUB3, C1GALT1, C1QC, C1R, C1S, C2, C3, C4A, C5, C5AR1, C6, C7, C8A, CA2, CA4, CACNA1A, CACNA1B, CACNA1C, CACNA1D, CACNA1E, CACNA1F, CACNA1G, CACNA1H, CACNA1I, CACNA1S, CACNA2D1, CACNA2D2, CACNA2D3, CACNA2D4, CACNB2, CACNB4, CACNG4, CACNG5, CACNG7, CACNG8, CALCR, CALCRL, CALD1, CALR, CAMK1, CAMK2B, CAMK4, CAMKK2, CANT1, CANX, CAPN1, CAPN2, CARD11, CARD9, CASK, CASP10, CASP3, CASP7, CASP8, CASP9, CAV1, CAV2, CBL, CBR1, CCDC12, CCL25, CCL3, CCN2, CCNA2, CCNB1, CCND1, CCND2, CCNE1, CCNG1, CCNH, CCNT1, CCR4, CCR6, CCR7, CCR9, CCS, CD2, CD200, CD209, CD2AP, CD34, CD36, CD38, CD3D, CD44, CD59, CD6, CD68, CDC20, CDC25B, CDC37, CDC42, CDC45, CDC6, CDCA5, CDH4, CDH5, CDK2, CDK4, CDK5, CDK5R1, CDK6, CDK7, CDK9, CDO1, CEBPA, CEBPB, CEBPE, CEL, CEPT1, CFB, CFD, CFL1, CFP, CGA, CGAS, CHAD, CHAT, CHEK1, CHMP2B, CHMP7, CHPF, CHPF2, CHRD, CHRM1, CHRM2, CHRM3, CHRM5, CHRNA2, CHRNA4, CHRNA5, CHRNA7, CHRNB2, CHRNB3, CHRNB4, CHRNE, CHRNG, CHST1, CHST10, CHST12, CHST13, CHST15, CHST2, CHST3, CHST6, CHST7, CHST8, CHSY1, CIITA, CISH, CKS1B, CLCN2, CLPS, CLTC, CNDP2, CNGA1, CNGA2, CNGA3, CNGA4, CNGB1, CNGB3, CNOT10, CNR1, CNTFR, CNTN1, CNTNAP2, COLEC12, COMT, COPA, COQ3, COQ6, COQ7, CORO1A, COX10, COX15, COX5A, COX5B, COX6A1, COX6B1, COX6C, COX7A1, COX7B, COX7C, COX8A, COXFA4, CP, CPA1, CPA2, CPB1, CPE, CPT2, CRB3, CREB1, CREB3, CREM, CRH, CRYAB, CSAD, CSF3R, CSK, CSNK1D, CSNK1E, CSNK2B, CST3, CSTF1, CTH, CTNNB1, CTNNBL1, CTRL, CTSA, CTSB, CTSC, CTSD, CTSF, CTSH, CTSK, CTSL, CTSS, CTSZ, CUBN, CUL2, CUL3, CWC15, CXCL12, CXCL13, CXCL9, CXCR4, CYCS, CYP11A1, CYP11B1, CYP1A1, CYP1B1, CYP24A1, CYP2R1, CYP2U1, CYP3A4, CYP7A1, CYP8B1, CYSLTR2, DAB2, DAG1, DAPK1, DAXX, DBH, DCC, DCK, DCN, DCP1A, DCP2, DCT, DCTN1, DCTN2, DCTN4, DCTN5, DCTN6, DCTPP1, DDC, DEGS1, DERL1, DES, DET1, DGAT1, DGAT2, DGUOK, DHCR24, DHCR7, DHDH, DHRS3, DHRS4, DIAPH2, DIO3, DLG1, DLX5, DMBT1, DMC1, DMD, DMGDH, DNAI2, DNAJA1, DNAJA2, DNAJA3, DNAJB1, DNAJB12, DNAJB2, DNAJC1, DNAJC3, DNAJC5, DNAJC6, DNAL1, DNAL4, DNASE2, DNM1, DNMBP, DNMT3A, DNMT3B, DOCK1, DOCK2, DOK1, DPM1, DPM2, DPM3, DPP4, DPYD, DRD3, DRD4, DRD5, DSC2, DSE, DSG2, DSP, DVL1, E2F1, E2F2, E2F3, EBP, ECH1, ECHDC1, ECI2, ECSIT, EDA, EDC3, EDC4, EDEM1, EDEM3, EDN3, EDNRA, EDNRB, EEA1, EEF1A1, EEF1D, EEF2, EFTUD2, EGR1, EGR3, EHD1, EHD2, EHD3, EHHADH, EI24, EIF2AK4, EIF2B3, EIF2B4, EIF2B5, EIF2S1, EIF2S2, EIF3A, EIF3B, EIF3C, EIF3D, EIF3F, EIF3G, EIF3H, EIF3I, EIF3J, EIF4B, EIF4E, EIF4EBP2, EIF4G1, EIF5, EIF5B, EIF6, ELK1, ELOB, ELOVL1, ELOVL2, ELOVL4, ELOVL5, ELOVL6, ELOVL7, ENPEP, ENPP2, ENPP4, ENPP6, ENPP7, ENTPD2, EOGT, EPHX1, EPOR, EPS15, ERC1, ERG, ERN1, ERO1B, ESAM, ETHE1, ETV1, ETV4, ETV5, EWSR1, EXO1, EXT1, EXT2, EXTL3, EYA1, EZH2, EZR, F10, F13A1, F2, F5, F7, F8, F9, FAAH, FAAP100, FAAP24, FABP2, FABP3, FABP7, FADS2, FAHD1, FANCA, FANCB, FANCD2, FANCF, FANCG, FASN, FAT4, FBXL3, FBXO4, FBXW8, FCER1G, FCSK, FDFT1, FDPS, FGA, FGD1, FGD3, FGF2, FGFR1, FGFR2, FGFR3, FGFR4, FGG, FHIT, FHL2, FJX1, FLI1, FLNA, FMN2, FN1, FNTA, FOLR1, FOS, FOSB, FOSL2, FOXO1, FOXO3, FOXO4, FPGS, FRAT2, FRMD6, FRS2, FTH1, FUCA1, FUT7, FUT8, FUT9, FYN, FZD2, FZD3, FZD6, G6PC1, GAA, GAB1, GAB2, GABRD, GABRP, GADD45A, GAL3ST1, GANAB, GANC, GAPDHS, GART, GAS1, GATA4, GATM, GBA2, GBF1, GBGT1, GCG, GCGR, GCNT1, GCNT4, GEMIN4, GGCT, GGH, GGPS1, GHR, GHRH, GHSR, GIP, GIT1, GLCE, GLI1, GLI2, GLI3, GLP2R, GLRA1, GLRA2, GLRA3, GLRB, GLYAT, GLYATL1, GM2A, GNA12, GNA14, GNAL, GNAQ, GNAS, GNAZ, GNB1, GNB4, GNB5, GNG10, GNG12, GNG13, GNG2, GNG5, GNGT1, GNMT, GNPAT, GNPTAB, GNRH1, GNS, GOT1, GOT2, GP1BB, GP9, GPC1, GPC3, GPC4, GPCPD1, GPD1, GPHN, GPR37, GPS2, GPX4, GRB2, GRHPR, GRIA1, GRIA2, GRIA3, GRIA4, GRID1, GRID2, GRIK1, GRIK2, GRIK3, GRIK4, GRIN1, GRIN2D, GRIN3A, GRM1, GRM4, GRM5, GSK3A, GSK3B, GSN, GTPBP4, GUCY2C, GYS1, GZMB, H2BC21, HAAO, HACL1, HADHA, HADHB, HBEGF, HBS1L, HCK, HCN2, HCN4, HCRTR2, HDAC10, HDAC3, HDAC6, HDAC7, HDAC9, HERC1, HERC2, HERC3, HERC4, HES1, HES5, HGSNAT, HHIP, HIBCH, HIF1A, HIP1, HLCS, HLF, HMGB1, HMGCR, HMGN1, HNMT, HNRNPK, HNRNPM, HNRNPU, HOGA1, HOMER1, HPGD, HPN, HPSE, HRAS, HRH1, HRH2, HRH3, HS2ST1, HS3ST1, HS6ST1, HSD11B2, HSD17B1, HSD17B2, HSD17B6, HSD17B7, HSF1, HSPA4, HSPB1, HSPB2, HSPBP1, HSPG2, HTR2A, HTR6, HTR7, HYKK, HYOU1, ID1, ID2, ID4, IDO1, IDS, IFNAR1, IGF1, IGF1R, IGF2, IGF2BP1, IGF2R, IGFBP3, IHH, IL10RB, IL11, IL11RA, IL12A, IL12RB2, IL13RA2, IL15, IL17RA, IL1R1, IL1RAP, IL21, IL21R, IL2RB, IL2RG, IL4R, IL5RA, IL6, IL6R, IL7R, ILK, IMP3, IMP4, INPP1, INPP4A, INSR, IPMK, IRAK3, IRAK4, IRF8, IRS1, IRS2, ITGA1, ITGA10, ITGA2, ITGA3, ITGA4, ITGA5, ITGA6, ITGA7, ITGA8, ITGA9, ITGAE, ITGAL, ITGAV, ITGB1, ITGB2, ITGB3, ITGB4, ITGB5, ITGB6, ITK, ITPK1, ITPR1, ITPR2, IVNS1ABP, JAK2, JAM2, JAM3, JMJD1C, JUN, JUNB, JUP, KCNB1, KCNJ1, KCNJ10, KCNJ11, KCNJ3, KCNJ5, KCNJ8, KCNJ9, KCNK10, KCNK2, KCNK5, KCNMA1, KCNN2, KCNN3, KCNQ1, KCNQ2, KCNQ3, KCNQ4, KCNQ5, KIF23, KISS1R, KITLG, KLC1, KLF2, KLF4, KMT2A, KMT2C, KMT2E, KMT5A, KPNA1, KPNA2, KRIT1, KSR1, L1CAM, L3HYPDH, LAMA4, LAMB1, LAMB2, LAMB4, LAMC1, LAMC2, LAMC3, LAMTOR5, LAP3, LBP, LCAT, LCK, LCP2, LDB1, LDLR, LEF1, LEMD3, LEPR, LHCGR, LHPP, LIFR, LIG1, LIG3, LIMK1, LIPA, LIPT1, LIX1L, LLGL1, LMNA, LMO2, LPGAT1, LPL, LPP, LRAT, LRP2, LRRK2, LSM1, LSM2, LSM3, LSM4, LSM5, LSM6, LSM7, LSM8, LSP1, LTA4H, LTB4R, LUM, LYN, LYPLA1, LYPLA2, LYZ, MAD2L2, MAGI3, MALT1, MAP9, MAPK8, MAPKAPK3, MARCKS, MARCO, MASP1, MATK, MAX, MBD4, MBOAT7, MBTPS1, MBTPS2, MC2R, MC4R, MCAT, MCHR2, MCL1, MCM2, MCM3, MCOLN1, MDH1, MDH2, MECOM, MED1, MED12, MED13, MED16, MED17, MED24, MED30, MED4, MED8, MEF2C, MEF2D, MEIS1, MEP1B, MGAM, MGAT1, MGAT2, MGAT3, MGAT4C, MGAT5, MGAT5B, MGLL, MGRN1, MIF, MINPP1, MLF1, MLH3, MLST8, MLX, MMACHC, MME, MMP14, MMP16, MMP2, MMP9, MNAT1, MOGS, MOS, MPV17L, MPZ, MRAS, MSH2, MSH6, MSN, MT-CO1, MT-CO2, MT-CO3, MTHFD1, MTHFD1L, MTHFD2, MTM1, MTNR1A, MUC2, MUS81, MUTYH, MX1, MYB, MYBPC3, MYC, MYD88, MYL11, MYL6, MYL9, MYLK, MYO10, NAE1, NAGA, NAGPA, NAGS, NAMPT, NCAM1, NCK1, NDST1, NDST2, NDST4, NDUFA1, NDUFA10, NDUFA11, NDUFA12, NDUFA13, NDUFA2, NDUFA5, NDUFA7, NDUFA8, NDUFAB1, NDUFB10, NDUFB11, NDUFB4, NDUFB8, NDUFB9, NDUFC1, NDUFS1, NDUFS2, NDUFS3, NDUFS4, NDUFS5, NDUFS6, NDUFS7, NDUFV1, NDUFV2, NDUFV3, NECTIN1, NECTIN2, NECTIN3, NECTIN4, NEDD4L, NEGR1, NEIL3, NEO1, NEU1, NEUROD1, NF1, NF2, NFASC, NFKB1, NFKB2, NFKBIA, NFKBIE, NFKBIZ, NFYA, NFYC, NGF, NGFR, NHLRC1, NLK, NLRX1, NMD3, NMNAT1, NMUR1, NNT, NODAL, NOP56, NOP58, NOS1, NPAS2, NPB, NPBWR2, NPC1, NPC1L1, NPC2, NPFFR1, NPFFR2, NPY1R, NPY2R, NQO1, NR1D1, NRAS, NRCAM, NRF1, NRG1, NRG2, NRG3, NRP1, NSD1, NSF, NTF3, NTN1, NTN4, NTNG2, NTPCR, NUDT16, NUDT19, NUDT2, NUDT9, NUMBL, NUP133, NUP153, NUP188, NUP85, NUP88, OCLN, OGT, OPRL1, ORAI1, ORAI2, ORC1, ORC2, ORC3, ORC5, ORC6, OS9, OTX1, OXTR, P2RX1, P2RX3, P2RX4, P2RX5, P2RY1, P2RY10, P2RY11, P2RY14, P2RY2, P2RY4, PAICS, PAIP1, PAK1, PAK2, PAK4, PAK5, PAK6, PAN2, PAN3, PAOX, PAPSS1, PARD3, PARK7, PARN, PAX5, PAX6, PBX1, PBX3, PCF11, PCGF3, PCGF5, PCLO, PCNA, PCYT1A, PCYT2, PDC, PDCD4, PDE2A, PDE4A, PDE5A, PDE6C, PDE6D, PDE7A, PDGFA, PDGFB, PDGFRA, PDGFRB, PDHX, PDK1, PDPK1, PDSS1, PDXP, PER1, PEX10, PEX11B, PEX13, PEX14, PEX19, PEX26, PEX3, PGAM5, PGAP1, PGM2, PGM2L1, PHAX, PHF5A, PHKG1, PHLPP1, PHOSPHO1, PHOSPHO2, PIAS1, PIAS2, PIAS4, PIGB, PIGG, PIGK, PIGM, PIGO, PIGR, PIGS, PIGT, PIGU, PIGV, PIGY, PIKFYVE, PIM1, PIN1, PINK1, PIPOX, PKN1, PKP2, PLA1A, PLCG1, PLCG2, PLG, PLK1, PLK2, PLOD1, PLOD2, PLOD3, PLTP, PMS2, PMVK, PNMT, PNN, PNPLA4, POLA1, POLB, POLD1, POLD2, POLD3, POLE, POLE3, POLE4, POLH, POLI, POLK, POLL, POLM, POLN, POLR1F, POMC, POP5, PPIE, PPIF, PPIL1, PPP1R3A, PPP2R3A, PPP5C, PRCC, PRCP, PRDX1, PRDX5, PRDX6, PREX1, PRF1, PRKCD, PRKCE, PRKCH, PRKD1, PRKDC, PRKN, PRLR, PRODH, PROM1, PROS1, PRPF31, PRPF38A, PRPF38B, PSD, PSENEN, PSMA1, PSMA2, PSMA3, PSMA4, PSMA5, PSMA6, PSMA7, PSMB1, PSMB2, PSMB3, PSMB4, PSMB5, PSMB6, PSMB7, PSME1, PSME2, PSME3, PSMF1, PSTK, PTAFR, PTCH1, PTDSS1, PTEN, PTGER1, PTGER2, PTGER3, PTGER4, PTGES, PTGES3, PTH1R, PTH2R, PTPN11, PTPRM, PTPRN, PTPRR, PTTG1, PXN, QDPR, RAB10, RAB11A, RAB11B, RAB13, RAB14, RAB1A, RAB23, RAB27B, RAB2A, RAB3A, RAB3B, RAB3D, RAB5A, RAB5B, RAB5C, RAB7A, RABEP1, RAC1, RACK1, RAD50, RAD54B, RAF1, RAG2, RALA, RALB, RALBP1, RALGDS, RAMP1, RAMP2, RAN, RANBP1, RANBP3, RANGAP1, RAP1A, RAP1B, RAPGEF5, RASA3, RASAL2, RASD1, RASGRF2, RASGRP1, RASGRP2, RASSF1, RB1, RBL2, RBSN, RCL1, RDH10, RDH12, RDH5, RDH8, RDX, REL, RELA, RELN, REN, RERE, REST, RET, RETSAT, RFC1, RGL2, RGS14, RGS9, RHEB, RHOA, RHOG, RIF1, RIOK2, RIPK2, RIPK3, RNASEH2A, RNASEH2B, RND1, RNF5, RNGTT, RNPS1, ROBO1, ROBO2, ROBO3, ROCK1, ROCK2, RPA3, RPE65, RPP25, RPRM, RRBP1, RRM1, RRM2, RXFP1, RXFP2, RYR1, RYR2, RYR3, SAP18, SARDH, SCARB1, SCLY, SCN1B, SCN4B, SCN5A, SDC1, SDC2, SDC3, SDC4, SDR16C5, SEC13, SEC24B, SEC61A1, SEC62, SEC63, SELP, SEMA3B, SEMA3F, SEPSECS, SETD7, SETDB1, SETDB2, SETMAR, SF3B6, SFRP1, SFRP2, SGCD, SGCG, SGK1, SGK2, SGPP1, SGPP2, SH2D1B, SHANK2, SHISA5, SHPK, SIKE1, SIN3A, SIX1, SIX4, SKIL, SLC16A10, SLC16A2, SLC16A3, SLC1A5, SLC26A6, SLC35A2, SLC37A4, SLC45A3, SLC52A3, SLC6A1, SLC6A19, SLC6A3, SLC6A4, SLC7A7, SLIT1, SLIT2, SLIT3, SLK, SLU7, SMAD1, SMAD4, SMAD5, SMARCAD1, SMC1A, SMC2, SMC4, SMG1, SMO, SMPD2, SMUG1, SNAP23, SNAP25, SNCA, SNCAIP, SNRNP27, SNRNP70, SNRPA1, SNRPC, SOCS5, SOD1, SOD2, SORT1, SOST, SOX17, SOX9, SP1, SP100, SPHK1, SPI1, SPINT1, SPO11, SPR, SPRY2, SPRY4, SQSTM1, SRC, SRD5A1, SRD5A2, SRF, SRP14, SRP19, SRP68, SRP72, SRP9, SRPK1, SRPRA, SRSF2, SRSF3, SRSF7, SSR1, SSR2, SSR3, SSR4, SSTR2, SSTR5, ST3GAL1, ST3GAL2, ST3GAL5, ST8SIA1, STAM, STAR, STAT1, STAT3, STAT4, STAT5B, STAT6, STEAP2, STIM1, STIP1, STMN1, STRADB, STS, STX11, STX16, STX18, STX4, STX5, STX6, STX7, STX8, SUFU, SULT2B1, SUOX, SV2A, SYF2, SYK, SYMPK, SYT1, TAC1, TACR2, TACR3, TAF1, TAF10, TAF11, TAF12, TAF3, TAF4, TAF5, TAF6, TAF7, TAF9, TANK, TAPBP, TAS1R1, TBC1D1, TBK1, TBKBP1, TBX3, TBXA2R, TCF7L1, TCF7L2, TEC, TF, TFAP4, TFDP1, TFG, TFPI, TG, TGFB1, TGFB2, TGFB3, TGFBR2, TGM2, TGS1, TH, THBS1, THOC1, THOC2, THOC3, THOC5, THOC6, THOC7, THOP1, THPO, TIAM1, TICAM1, TIMP3, TLR2, TLR3, TLR4, TLR5, TMPRSS4, TMSB4X, TNNC1, TNNC2, TOB1, TOLLIP, TOMM40, TOP3A, TP53INP1, TPCN2, TPM1, TPM3, TPM4, TRADD, TRAF1, TRAF2, TRAF4, TRAF5, TRAF6, TRIM71, TRIP12, TRPC1, TRPC6, TRPM4, TRPV1, TRRAP, TSC2, TSHB, TSPO, TTN, TUBB, TWIST1, TXNDC12, TYK2, TYR, TYRP1, U2AF1, U2AF2, U2SURP, UAP1, UBC, UBE2F, UBE2O, UBE2Q1, UBE2Z, UBE3C, UBE4A, UCHL1, UFD1, UGCG, UMPS, UPB1, URM1, USE1, UST, UTP15, UTP6, UTS2R, VAMP3, VAMP4, VAMP5, VAPA, VASP, VAV1, VCL, VDAC2, VDAC3, VEGFA, VIM, VIPR1, VKORC1, VPS28, VPS45, VPS4A, VTN, VWF, WAS, WASF2, WASF3, WBP1, WEE1, WFS1, WIF1, WNT11, WNT16, WNT2, WNT3, WNT6, WT1, WWC1, XCR1, XDH, XPA, XPC, XPNPEP2, XPO5, XRCC1, XYLT2, YES1, YKT6, YWHAE, ZAP70, ZDHHC14, ZFHX3, ZMPSTE24, ZYX
Column: pone.0134626.s002.xlsx-supplementary_table_1-Name
Caption: GO and KOG protein databases by using BLASTX with a cut-off E-value of 1e-5 (**S1 Table**)  The annotation of unigenes in the transcriptomes.(XLSX)  Click here for additional data file

Paper: PMC4524600
